Source: Rummagene, which extracts columns of genes from supplementary tables. Genes are given as human symbols even where the study used another organism, and not in the table's order.

Genes (6): ACTA2 ACTG2 CNN1 GAPDH MYH11 TAGLN
Column: sj-docx-1-tej-10.1177_20417314251381716.docx-1-PSMCs_gene

Paper: PMC12536093
